Paper: PMC12701963
Source: Rummagene, which extracts columns of genes from supplementary tables. Genes are given as human symbols even where the study used another organism, and not in the table's order.

Column: MCO2-6-e70545.nxml-TABLE_2-Factors
Genes (10): FBL, AKAP8, RBM10, NAT10, SRSF2, SRSF9, USP42, WAC, RBM20, WAS
